Paper: PMC6037879
Gene lists read by software from the paper's tables and supplementary files (Rummagene). Names were converted to human gene symbols, whatever the organism studied; row order is not kept.

Column: main.nxml--Gene
Caption: expression values of ∼ log2 ≥ 2 in the 169 human brain regions studied (**Table 1**)  Human brain expression of protease genes involved in neuropeptide biosynthesisRangeCTSVCTSLPCSK1PCSK2RNPEPCTSHCPE
Genes (7): CTSH, CPE, PCSK1, PCSK2, CTSL, RNPEP, CTSV
